Paper: PMC5698942
Source: Rummagene, which extracts columns of genes from supplementary tables. Genes are given as human symbols even where the study used another organism, and not in the table's order.

Column: 12885_2017_Article_3750.nxml--Gene_ID
Caption: expression analysis of CD133lo cells, in comparison to CD133hi cells, had an up-regulation of 29**4**  Deregulated genes in CD133lo CSCs when compared to CD133hi non-CSCs. Embryonic and Neural stem cell markers up-regulated in CD133lo cellsHOXB2HOXA9SALL1ABCB1ABCB5LEFTYMUSHASHI 2BMI-1
Genes (17): PTGS2, PPP1R14C, MACC1, SYT4, KLF17, ZDHHC15, MECOM, MORN5, GIMAP1, PDE4DIP, STK32B, FSAF1, HOXA11, CEP126, RNF175, CD69, ATF7IP2

Column: 12885_2017_Article_3750.nxml--Genes_highly_expressed_in_CD133lo_cells
Genes (5): ABCB1, HOXB2, SALL1, HOXA9, ABCB5
